Paper: PMC5629369
Source: Rummagene, which extracts columns of genes from supplementary tables. Genes are given as human symbols even where the study used another organism, and not in the table's order.

Column: leu201729x1.docx-1-Marker
Caption: Click here for additional data file
Genes (11): CD19, CD200, CD27, CD38, CD5, CD81, KIT, LY9, NCAM1, PTPRC, SDC1
